Paper: PMC12259429
Gene lists read by software from the paper's tables and supplementary files (Rummagene). Names were converted to human gene symbols, whatever the organism studied; row order is not kept.

Column: Table1.xlsx-Table_S1-id
Genes (740): ABAT, ABHD2, ABLIM3, ACADSB, ACER2, ACOT7, ADAMTS15, ADCK5, ADISSP, ADRM1, AFF1, AFF3, AFF4, AGPS, AGR2, AGR3, AGTR1, AHNAK, AIF1L, AKAP11, AKAP5, AKAP9, AKR7A3, ALCAM, ALDH6A1, ALKBH7, ALYREF, ANAPC11, ANKFY1, ANKRD12, ANKRD30A, ANKRD50, ANOS1, ANTKMT, APBB2, APC, APH1B, APOE, APRT, AR, ARFGEF2, ARFGEF3, ARHGAP29, ARHGAP32, ARHGAP35, ARHGAP5, ARHGEF12, ARHGEF38, ARID2, ARID4A, ARL2, ARNT2, ASAH1, ASH1L, ASS1, ASXL2, ATAD3A, ATG2B, ATOSA, ATP5F1D, ATP5MC1, ATP8B1, ATRX, AURKAIP1, AURKB, B3GAT3, BANF1, BAZ2A, BBLN, BBOF1, BCL2, BCL2L12, BCOR, BDP1, BIRC5, BIRC6, BLTP1, BMPR1B, BMPR2, BOD1L1, BOP1, BPTF, BTAF1, BTBD7, BTG2, C14orf132, C19orf53, C4A, C4B, C8orf82, C9orf152, CA12, CACNA1D, CALB2, CALML5, CAPN13, CAPN8, CAPS, CASD1, CBX2, CCDC124, CCDC137, CCDC167, CCDC170, CCDC186, CCDC85B, CCND1, CCNG2, CCP110, CD320, CD46, CDC20, CDC34, CDC42BPB, CDC42EP1, CDC42EP5, CDC50B, CDCA5, CDKN2A, CDON, CDT1, CDYL2, CEACAM5, CEACAM6, CEBPB, CELSR1, CENPM, CENPW, CENPX, CEP131, CEP350, CERS2, CERS6, CFAP126, CHAD, CHCHD10, CHD1, CHD6, CHI3L1, CIAO2B, CILP, CIPC, CLDN3, CLEC3A, CLGN, CLIC3, CLIC6, CLMN, CLSTN2, CMYA5, CNOT1, COL12A1, COL14A1, COL4A5, COL9A3, COMTD1, COPE, CORO2A, COX4I1, COX5B, COXFA4L2, CPA3, CPD, CPEB2, CPEB4, CRABP1, CRIM1, CRYAB, CSNK1A1, CSTB, CT83, CTXN1, CX3CR1, CYBA, CYBRD1, CYC1, CYP2B6, CYP4X1, CYP4Z1, DACH1, DBNDD1, DCAF10, DCPH1, DDX39A, DEFB1, DEGS2, DENND11, DENND1B, DENND4C, DGCR6L, DICER1, DIP2B, DIXDC1, DLG5, DMXL1, DNAH5, DNAJC12, DNALI1, DNPH1, DOHH, DPM3, DRAP1, DST, DUS1L, DUSP23, DUSP4, DYNC2H1, E2F1, EBP, EDEM1, EDEM3, EEA1, EEF1AKMT4, EIF4EBP1, ELAPOR1, ELF1, ELF5, ELOB, ELOVL5, EN1, ENHO, ENPP1, ENPP4, ENPP5, ENTPD5, EP300, ERBB4, ERBIN, ERV3-1, ESR1, EVL, EXOC6, EXOSC4, FABP7, FAM13B, FAM174C, FAM234B, FAM241A, FAM50A, FAU, FBN1, FBXL6, FCHO2, FDCSP, FKBP8, FMO5, FNDC3A, FNIP1, FOLR1, FOXA1, FRMD6, FRS2, FRYL, FSCN1, FSIP1, FUOM, FUT8, FYCO1, GABRP, GADD45GIP1, GALC, GALK1, GALNT10, GALNT5, GALNT7, GASK1B, GATA3, GCC2, GFRA1, GJA1, GLCE, GLI3, GNG12, GOLGA4, GOLGB1, GP2, GPD1L, GPR160, GPT2, GREB1, GREB1L, GRPR, GSTCD, GSTP1, GUK1, H1-10, H2AC25, H2AJ, H2AX, HAPLN3, HBP1, HCAR1, HECTD1, HERC1, HES4, HES6, HGH1, HIPK2, HIPK3, HLTF, HMGCS2, HRAS, HRCT1, HSD17B10, HSPB1, HSPBP1, IGF1R, IL6ST, INPP4B, IQGAP2, IRS1, ISG15, ITGA2, ITGAV, ITPR1, ITPR2, ITPRID2, ITPRIPL2, JMJD1C, JOSD2, JPT1, KCND3, KCNE4, KCNJ3, KCNK5, KCNN4, KCTD3, KIAA0040, KIAA0232, KIF13B, KIF16B, KITLG, KLHL28, KLK5, KMT2C, KMT2D, KMT2E, KRT16, KRT17, KRT6B, KRT7, KRT81, KTN1, LAD1, LAGE3, LATS1, LCN2, LDHB, LGALS1, LIFR, LIMA1, LMBRD2, LMX1B, LNPEP, LNX2, LONRF2, LPP, LRBA, LRFN4, LRIG1, LRP2, LRRC31, LRRC45, LSM4, LSM7, LTB, LTN1, LY6E, LYPD6, LYSMD3, MACF1, MACROD1, MAGI3, MAN1A1, MAN2A1, MAP1LC3A, MAP3K1, MAPT, MAST4, MCC, MCCC2, MCM3AP, MCRIP1, MDFI, MDK, MED13, MED13L, MEGF9, METTL26, MFAP3, MIA3, MIB1, MICOS13, MIDEAS, MIGA1, MIIP, MINDY2, MLPH, MMP7, MMP9, MPP7, MRPL12, MRPL14, MRPL41, MRPL55, MRPS12, MRPS26, MRPS30, MRTFB, MS4A7, MSLN, MT1E, MT2A, MTLN, MTUS1, MUC1, MVD, MYB, MYBL2, MYO5C, MYO6, MYOF, MYSM1, MZT2B, NAA10, NAT1, NBEA, NCBP2AS2, NCCRP1, NCEH1, NDUFAF8, NDUFB11, NDUFB7, NDUFB9, NDUFS5, NDUFS6, NDUFS8, NEK10, NELL2, NEMF, NF1, NFAT5, NFKBIB, NIBAN1, NICOL1, NIPBL, NKTR, NKX3-1, NME1, NOSTRIN, NOTCH2, NPM3, NPNT, NPY1R, NR2C2, NRIP1, NTN4, NUDT1, NUDT12, NUDT8, NUTF2, NXPH4, OGN, OSBPL8, OXLD1, PANK3, PARD6B, PATJ, PAXX, PBRM1, PBX1, PCM1, PCNX1, PCSK1N, PCSK6, PDCD4, PDK4, PDZK1, PEX39, PFDN2, PGR, PHC3, PHGDH, PHLDA2, PHLDB2, PI3, PIK3C2A, PIK3R1, PIKFYVE, PIP, PIR, PJA2, PLK2, PODXL2, POLK, POLR2F, POLR2J, POP7, PPP1R14B, PPP1R14C, PPP1R16A, PPP1R35, PQBP1, PRAME, PRDX5, PRLR, PRR15, PRR7, PRRC2B, PRRX2, PSAT1, PSD3, PSMA7, PSMB3, PSMG3, PTGER3, PTP4A3, PTPN13, PTPRT, PTTG1, PUF60, PYCR3, QPRT, RAB11FIP1, RAB27B, RAB30, RABAC1, RABEP1, RAC3, RAI2, RALGAPA1, RALGAPA2, RALGPS2, RASA1, RASEF, RASSF8, RB1, RBL2, RBM38, RBP1, RCN3, RCOR1, RECQL4, REEP1, REL, REPS2, RERG, RESF1, RETREG1, REX1BD, RNF169, RO60, ROCK1, ROMO1, RORC, RPL13, RPL18A, RPL35, RPL36, RPL38, RPL8, RPLP2, RPP25, RPS19, RPS19BP1, RPS20, RPS21, RPS28, RRP1, RRS1, RTL8A, S100A2, S100A4, S100A6, S100A8, S100A9, SAC3D1, SALL2, SAMD15, SCAF11, SCAND1, SCGB1D2, SCGB2A2, SCNN1A, SCUBE2, SDF2L1, SEC24C, SECISBP2L, SEL1L, SELENOP, SEMA3C, SERINC1, SERPINA11, SETBP1, SETD7, SETX, SFN, SH3RF1, SHARPIN, SIDT1, SKIC3, SLC12A2, SLC16A6, SLC19A2, SLC1A1, SLC25A1, SLC25A10, SLC25A24, SLC2A10, SLC33A2, SLC38A1, SLC39A4, SLC39A6, SLC40A1, SLC44A4, SLC4A7, SLC52A2, SLC7A2, SLC7A5, SLC7A8, SLITRK6, SLPI, SLX9, SMCO4, SMCR8, SMG1, SMIM14, SNRPA, SNRPB, SORL1, SOS2, SOX10, SPG11, SPOPL, SPTLC2, SRM, SSNA1, SSR4, ST8SIA6, STAG1, STC2, STEAP2, SURF2, SUSD6, SYBU, SYNE2, SYNJ2BP, SYT9, SYTL2, SYTL4, SYTL5, TAF1, TAOK1, TBC1D14, TBC1D9, TC2N, TFAP2B, TFF1, TFF3, TFPT, TGFBR3, THBS1, THBS2, THEM6, THSD4, TIMM13, TK1, TMC5, TMED8, TMEM132A, TMEM158, TMEM160, TMEM208, TMEM54, TMEM63C, TMSB10, TMSB15A, TMUB1, TOGARAM1, TOMM40, TOP1MT, TOX3, TP53BP1, TP53INP1, TPM2, TPR, TPRG1, TRIO, TRIP11, TRPM7, TRPS1, TSPAN1, TSPO, TSTD2, TTC6, UBALD2, UBE2C, UBE2S, UBE4A, UBR1, UBR5, UBXN10, UCHL1, UGCG, UHMK1, UQCRH, USP34, USP37, USP47, USP53, UTRN, VAV3, VCAN, VGLL1, VPS13C, VPS28, VWA2, VWA8, WDFY3, WNK4, XBP1, YDJC, ZBTB18, ZBTB38, ZBTB41, ZFX, ZFYVE16, ZKSCAN1, ZKSCAN8, ZMAT1, ZNF106, ZNF281, ZNF358, ZNF428, ZNF552, ZNF587, ZNF770, ZNF787, ZNF91, ZNF92
